Paper: PMC6714210
Source: Rummagene, which extracts columns of genes from supplementary tables. Genes are given as human symbols even where the study used another organism, and not in the table's order.

Column: JCMM-23-5956.nxml--Antibody
Caption: to identify ADSC‐LCs as previously reported.23 Cells were fixed by 4% paraformaldehyde (Sigma) for **1**  AntibodiesWBβ‐ACTINSTARSCARB1SF‐1CYP11A1HSD3B1CYP17A1HSD17B3CD29CD44CD59CD105CD34CD45HLA‐DR
Genes (11): CD34, CYP17A1, HSD17B3, STAR, SCARB1, ITGB1, HSD3B1, CD59, CYP11A1, CD44, PTPRC
